Source: Rummagene, which extracts columns of genes from supplementary tables. Genes are given as human symbols even where the study used another organism, and not in the table's order.

Genes (382): ZNF536 RIN1 SYNE2 TFPI ARHGAP22 PHC2 PPFIBP1 CTSK RASA3 MLPH ENC1 MAN1A1 EHBP1L1 WLS MGAT5 RNF24 PAK1 CD68 SCFD2 HIVEP3 SPHKAP UBASH3B GEM PFKFB3 SERPINB2 RAPGEF3 DENND3 AK5 MGLL PRKCD WNT9A CDKN2D NR1D1 PNP NET1 CARHSP1 PLXNA2 MAPKAPK3 SLC35E4 TRIOBP PHLDA1 C3orf18 RASSF2 H1-0 SH2B3 NTSR1 EHD3 PLIN2 ELOVL1 PPM1F LPXN HGF NRG2 SPRY4 CAMK2N1 MMP3 MMP1 GNG11 STEAP3 RASSF8 ACVRL1 SVIL E2F7 PLEKHG5 PTGER3 DUSP6 GPRIN1 TRERF1 VEPH1 PRRX1 SLC6A6 MRPL15 CHST7 MCM2 PHLDA2 SLC8A1 SYNE3 NES MMP14 SACS FMNL2 CLIC1 SMIM29 TOX2 EPHB1 TUT7 SYNM YWHAQ ATP2B4 SLC20A1 S100A6 PPP1R18 GALNT6 PAMR1 ITGA10 FIP1L1 OSBP2 ARL2 LAPTM5 BZW1 ADRA1D TNFRSF21 FGF5 JUN LRATD1 SCUBE3 C2CD2 SH3GLB2 FHOD3 MCL1 EBF2 KCTD12 MRPS6 NIBAN2 TENM4 SALL1 DENND2A FAM180A MFSD1 ZC3H12C KIAA1217 KLHL21 SLCO4A1 NCALD RGS17 LGALS1 DNMT1 MIMS2 TMEM131 SLIT2 TIPE3 FJX1 ATP9A TRPV2 GDNF ANGPTL4 OLFML2B GPR68 TGM2 SFXN3 CDYL2 ELOVL6 FANCA TBX3 MYO5A INA RASA1 ZNF385D SNN UBALD2 S100A4 KPRP PBX3 ETV4 CHST2 SLC9A7 MET TMEM158 PRLR RNF152 PLAU CAPN2 NT5E FZD8 MYH15 MDGA1 CAPG ANTXR2 CTSL ECE1 LRRC8C CCND1 HAS2 HPCAL1 TMOD2 POU2F2 PARP4 TAOK3 VEGFC CNIH3 TSHZ3 HSPA8 USP36 DYNC1H1 FRMD4A TMEM35A TNFRSF6B PLAUR STRIP2 AHNAK2 ADGRG1 SPRED1 PSD4 LRRN4CL BCL2L1 DUSP5 MCM4 RAC2 LRIG1 WWTR1 MAT2A CKB KLF6 SLK SSX2IP ANXA1 IRX1 RGS4 PLXNA4 ETV5 GNG2 ABLIM3 SNCG KCNQ5 NIBAN1 PREX1 DOT1L ITGA2 MAP4K4 SPRY2 ABI3BP HBEGF SYT7 LAMA5 PRDM8 CDCP1 ARHGAP18 NTM MT2A IRAK2 TNFRSF1B MCM5 BMAL2 PDGFRA CSMD2 ANPEP TOR4A NAGS RAB3B FZD1 GLUL SMURF2 SPRED3 RPS6KA3 PHLPP1 HYCC1 BCAR3 APBA1 IER2 RBPJ SLC29A1 SIPA1L3 FBXO33 MCM7 PLCXD1 SLC6A15 PRKG2 RNF157 SPEG FOSL1 JADE2 NCEH1 LCE1F SYNJ2 ENPP1 FYCO1 PLCB3 DNMBP STX1B ADIRF DHRS13 GREM2 MACIR SH3KBP1 CD59 NAV3 ABHD2 SATB2 HMGA2 MAP3K5 DCBLD2 DUSP3 TMEM171 PITPNC1 SFRP1 KIAA1549L SH3PXD2B PLCXD3 NRIP3 EIF1AX TBX2 HMGA1 RGS3 HIPK2 ADAMTSL1 CD109 TMEM200A ELK3 MYO10 CPNE3 SEMA3A MCM3 NHSL2 LIMD1 FMNL3 COL13A1 DOCK4 FOXF1 LRP8 VAT1L CCDC85B SDCCAG8 ERRFI1 ANKH CIT CPXM2 CEP170 SH3BGRL3 SYT11 TNXB OPCML COL10A1 IL4R ARRB1 E2F1 GSTO1 STC1 IGFBP5 KCNMA1 PID1 FST SEMA7A HS3ST3A1 LRRFIP2 KREMEN1 ITPR3 TLE3 TNFRSF25 NCAM1 ADGRL4 ATP2B1 MAPKBP1 IL13RA2 GALNT12 PAG1 ECM1 CTSS TFAP2C OLFML2A MYEOV HSD3B7 COPRS HOMER3 TFPI2 NPTX1 PXN ITGB3 SMTN THBD RFX8 PLAT NTNG1 ETV1 CPNE7 ESM1 CPED1 CBFB GRAMD1B USP53 STX1A MOXD1 LTBP1 TJP2 MAP1B PODXL SMAGP CAPN5 CORO2B MYO1E APLP2 MMP16 IFFO1
Column: mmc2.xlsx-UP-regulated_by_FGF2-List_of_UP-regulated_genes_in_RNA-seq_of_FGF2-treated_HDFs
Caption: profile induced by FGF activation in HDFs and compared it with that of TGF-β (**Table S1**)  Table S1. FGF2 Effects on HDF Gene Expression, Related to Figures 3A, 3B, and S3A–S3DList of significant DEGs from RNA-seq profiles of FGF2-treated HDFs

Genes (387): NR1D1 STEAP3 THBD ARHGAP18 PFKFB3 DNMBP ANXA1 TOX2 FJX1 LRP8 SYT7 CDYL2 COL13A1 NES WLS HMGA1 TNXB IL13RA2 WWTR1 ITGA10 GPR68 TAOK3 RNF152 PHLPP1 UHRF1 NAV3 CHST7 SYNJ2 SLK SYNM PLEKHG5 ZNF536 PRKG2 TMEM35A NRIP3 SLC20A1 NTNG1 E2F1 SLC29A1 INA IL4R LRRN4CL MCM3 SALL1 SIPA1L3 MMP1 ARL2 CCND1 ELK3 ABLIM3 RASA3 RIOX1 CKB FANCA SLC6A6 MMP3 RASSF2 SH3GLB2 TMOD2 ELOVL6 CHST2 TUT7 PDGFRA ZNF385D CPED1 SACS MCM4 NCEH1 CAMK2N1 MGAT5 CTSL COPRS SH2B3 ANGPTL4 SEMA7A CAPG KCNQ5 KCTD12 MMP14 TFAP2C SATB2 ERRFI1 PSD4 FRMD4A YWHAQ TIPE3 TOR4A HIVEP3 GNG11 DENND3 ATP2B4 SH3PXD2B CD109 GALNT6 SFXN3 SMTN NPTX1 FZD8 FMNL3 OLFML2A POU2F2 GLUL PID1 KREMEN1 IGFBP5 GSTO1 PLIN2 ENPP1 PLXNA2 FOXF1 SLC6A15 CAPN2 FMNL2 ITPR3 ABHD2 CCDC85B NRG2 SPRED3 TNFRSF21 NCALD JADE2 LCE1F ABI3BP SLC9A7 VEPH1 SYNE2 PAMR1 HSPA8 MYEOV ECE1 PLXNA4 BCL2L1 USP36 NHSL2 SYT11 E2F7 SLIT2 NT5E SMURF2 TJP2 PHLDA2 NAGS MAT2A TFPI2 SLC35E4 IRAK2 GNG2 CAPN5 STRIP2 NTM ADGRG1 USP53 ANPEP MACIR ADGRL4 PRRX1 PPM1F C2CD2 S100A6 SLC5A3 DUSP6 BMAL2 HOMER3 PHC2 ADIRF FIP1L1 RNF157 GPRIN1 ESM1 TNFRSF25 CD68 OLFML2B NTSR1 KIAA1217 TGM2 ATP2B1 KIAA1549L MCM5 MAP3K5 OPCML GALNT12 WNT9A TMEM158 CORO2B DUSP5 TRIOBP MGLL LPXN MDGA1 ANKH SH3KBP1 SPEG NIBAN1 RBPJ DOCK4 GRAMD1B MMP16 SYNE3 GDNF RPS6KA3 RAPGEF3 ATP9A RIN1 CTSK PLCXD3 LAPTM5 FYCO1 ETV5 ITGB3 LTBP1 PRLR KLF6 SNN CLIC1 ANTXR2 HMGA2 GREM2 VEGFC MYO5A TMEM200A RFX8 LRRC8C PLAT DENND2A TNFRSF6B MFSD1 SEMA3A DOT1L MAN1A1 SPRY2 FBXO33 CEP170 TRERF1 FZD1 PLCXD1 MCL1 CD59 LRRFIP2 KLHL21 ETV4 BCAR3 DCBLD2 PARP4 TFPI RAB3B RNF24 HAS2 ZC3H12C IRX1 TBX3 CDCP1 TMEM171 FAM180A ARRB1 CPNE7 CDKN2D SH3BGRL3 MT2A PRKCD MAP1B HS3ST3A1 JUN HBEGF SSX2IP LRIG1 STC1 PPFIBP1 LGALS1 PNP SCFD2 PPP1R18 TSHZ3 APBA1 PODXL HYCC1 SDCCAG8 SCUBE3 CARHSP1 AHNAK2 PXN SNCG ECM1 ELOVL1 FGF5 FHOD3 RGS3 FST MIMS2 LIMD1 TBX2 MYO10 ETV1 NCAM1 MCM2 IFFO1 MYO1E SERPINB2 MCM7 PAK1 CNIH3 EHBP1L1 TLE3 HIPK2 KPRP S100A4 STX1A EPHB1 TENM4 PLAUR TNFRSF1B PITPNC1 UBALD2 SMAGP STX1B SPHKAP DNMT1 RGS4 ADRA1D SLC8A1 PREX1 PRDM8 CTSS PALM2AKAP2 H1-0 MAP4K4 COL10A1 TRPV2 MAPKAPK3 C3orf18 RGS17 LAMA5 TMEM131 APLP2 ADAMTSL1 CIT LRATD1 MET MYH15 DHRS13 CPNE3 PLCB3 PAG1 ARHGAP22 PTGER3 BZW1 RASSF8 IER2 SPRY4 DYNC1H1 NBL1 HPCAL1 DUSP3 HGF MOXD1 OSBP2 MRPS6 PHLDA1 PLAU RASA1 MLPH PBX3 NET1 VAT1L SPRED1 MRPL15 HSD3B7 CBFB AK5 SMIM29 NIBAN2 RAC2 SLCO4A1 KCNMA1 MAPKBP1 SFRP1 GEM EIF1AX FOSL1 SVIL EHD3 ACVRL1 EBF2 ENC1 CSMD2 ITGA2 UBASH3B CPXM2
Column: mmc2.xlsx-UP-regulated_by_FGF2-Unnamed_1; mmc3.xlsx-Sheet1-Gene_signatures_used_for_GSEA

Genes (409): REV3L MTHFD2 KDELR3 LUM SWAP70 TNFRSF19 BAMBI MMP2 P3H4 RNF150 PCK2 LMCD1 VSIR WNT5A TRIB3 PHGDH DDIT4 IRS2 DAPK1 PSG5 MAP2 DSP TOM1 TSHZ2 FSTL1 ERBIN FNDC3B HIF1A VDR C6orf132 DPT VIT ACAP1 SPARC IGFBP3 ELL2 FBLN2 NEK7 ASNS RHOBTB1 AARS1 SNED1 KIF26B MBNL2 FOSL2 GBP1 GDF5 POSTN ADAMTS2 COL4A2 ADM2 SULF1 S1PR3 CITED2 MYO1D SYNPO2 STAT1 LOXL3 NABP1 LIPA GRIA3 SLC39A8 MTCL1 CYP1B1 COL5A1 PDGFD OSTC KCNK15 CCN5 PAWR SHMT2 SVEP1 CHN1 TNFRSF11B ADAMTS10 GPRC5B ADAMTS5 ITGB8 FNDC1 PKDCC CBS YARS1 NNMT FAM110B P4HA2 DPP4 COL8A1 PRSS23 EFEMP1 FHL1 TNS3 RABGAP1 ANGPT1 FGF2 RUNX1 VGLL3 P3H1 HEG1 NID1 GASK1B ID3 SIPA1L2 SEMA3C DCN PXDN ACTA2 SLIT3 CXCL12 RBMS3 PEAR1 COL3A1 ACKR3 FOXC1 TMEM119 SLC39A7 SELENOM GPR37 XBP1 HMCN1 MARS1 ADGRA2 PCDH18 TPM1 ITGBL1 PLK2 FADS3 THY1 ELN CRLF1 GRIA1 DKK2 ID2 ROBO1 MAP3K8 ECM2 C1orf115 CHRM2 NUAK2 PTK7 IL20RB STC2 STAT2 BGN WARS1 CFB RFLNB KLHDC3 UGCG PLOD2 LIMA1 NTN1 ANKRD33B TAGLN ITGA11 PXDC1 MUC1 HERPUD1 PTGIS DEPTOR ADAMTS1 PRKAB2 ALDH1A3 PIEZO2 SFRP4 SEPTIN11 RNF144B PODNL1 FAM20A RUNX1T1 THBS2 SORCS2 LURAP1L HSPG2 TSPAN18 ALDH1L2 ANKRD13A TGFBI ANTXR1 PYCR1 ABCA5 PDGFRB CHAC1 MALT1 TIMP3 C1R SDC2 IL16 XPOT PTGDS MATN2 LRIG3 ADGRD1 ITGAV BMP1 PALM2AKAP2 PI16 ATOH8 ARRDC4 MEDAG GREM1 ATF4 CCL2 FN1 CNN1 PLCB4 FGF7 DENND2B ATP10A COL5A2 CERCAM TAFA5 PALLD PCOLCE F3 PTX3 BICC1 PGRMC2 MAGED1 SLC6A9 NEDD9 MAGED4B PDE1C FBN2 KCND3 STAC ZNF469 AOPEP ADARB1 P4HA1 C1QTNF5 AHR DGKI GLS WNT2 LOXL2 MN1 MKX MGARP NRCAM OSR2 SERPINH1 THRB MFAP5 CALCOCO1 ARHGEF2 ASS1 CRIM1 SLC3A2 OLFM2 PXK IDH2 GCNT1 CARS1 RHOBTB3 FRMD6 UNC5B ARID5B CEMIP CCN1 PAPPA FAT4 CDH2 CYP7B1 PIM1 IFRD1 GPX8 LOX SLC39A14 SLC43A2 COL12A1 GDF15 LGMN TENM2 EBF1 APOL6 NUPR1 CFD GFRA1 BMP2K DHRS3 NPIPA9 FAP NREP PMP22 ENAH DDIT3 DAAM2 CALD1 COL4A1 GABRE FLRT2 SGCD DSE PLXNC1 RNF41 ITIH5 CREB3L1 COL1A1 MYLK SLC7A11 SLC7A5 GNA14 CACNA1C ATXN1 COL16A1 CXCL6 JAG1 SYTL2 SEMA5A CPA4 GALNT15 IGFBP4 AVIL PEDS1-UBE2V1 B4GALT1 KRT7 SH3PXD2A LMOD1 PSAT1 ADAM12 DLC1 CEBPD TENM3 OXTR MYL9 CRISPLD2 DAAM1 APOL1 KLF7 SPOCK1 CCN2 VWCE CCDC80 JDP2 ID1 IL15 COL5A3 ACVR2A DAB1 COMP SESN2 RCN3 TSC22D2 EPSTI1 CCNG2 ST6GALNAC5 ADM DAB2 ADRA2A CD248 PLD1 SH2D4A MEIS2 AMOTL2 XAF1 CTHRC1 MYO1B SMAD3 GDF6 MXRA5 CTSC LIMS2 ENPP2 CCN4 GRAMD2B KDM5B CNN2 HSPB7 WEE1 FBN1 COL1A2 AJUBA AFAP1 PODN SEMA3B FTH1 ALPK2 PRPS1 NPAS1 GARS1 MASP1 LBH CLEC3B PBX1 TRIO ADAMTS7 ADA GADD45B GABARAPL1 MFAP4 SLC1A5 MAGED2 ADH1B GPR17 C1RL IRAG1 CPZ IL7R NID2 SEMA3D THBS1 FMOD SLC1A4 PPIC CPM CCDC85A SFRP2 TRAM1 GALNT5
Column: mmc2.xlsx-DOWN-regulated_by_FGF2-List_of_DOWN-regulated_genes_in_RNA-seq_of_FGF2-treated_HDFs

Genes (408): ARID5B DEPTOR ALDH1A3 SLC39A7 CNN1 WNT5A STAT2 PKDCC CYP7B1 PLOD2 ATOH8 SYNPO2 WARS1 SMAD3 SVEP1 XPOT DPT TMEM119 RABGAP1 CLEC3B ANKRD13A COMP IL20RB TXNIP ADGRA2 TENM3 OSTC P3H4 DPP4 PHGDH ID2 PRSS23 CHRM2 MGARP SH2D4A ENAH VSIR PBX1 TAFA5 B4GALT1 ACAP1 ELL2 ANTXR1 GALNT15 DKK2 MALT1 ITGAV MAGED2 NABP1 SEMA5A LMCD1 BAMBI NPIPA7 GPRC5B CXCL12 TENM2 P4HA2 ALPK2 TSHZ2 NNMT ID1 CCDC80 MAGED4B GDF5 CHAC1 TIMP3 FTH1 COL5A1 TOM1 LMOD1 ASNS COL1A1 XAF1 ADARB1 RFLNB FMOD FSTL1 PI16 HEG1 ADAMTS2 FNDC1 TGFBI ADAMTS1 IL15 STAT1 SNED1 FN1 AFAP1 WEE1 ACKR3 GRAMD2B NRCAM CITED2 IGFBP3 CEMIP MYLK ECM2 LIPA RBMS3 ABCA5 CCN2 DCN FHL1 APOL6 SGCD PCDH18 TNFRSF11B TRAM1 SORCS2 MUC1 ATP10A ADM2 MYO1D DLC1 ACTA2 MYL9 COL12A1 ERBIN SLC39A14 PXDC1 MATN2 EPSTI1 FOSL2 GDF15 NUAK2 PALLD ADM NID2 DDIT4 CPZ BICC1 ACVR2A PAWR NEDD9 COL8A1 MEIS2 FGF2 SEMA3B ADH1B MBNL2 CRLF1 PRKAB2 NPAS1 SULF1 ADA CCN1 YARS1 SPARC FAT4 ASS1 PALM2AKAP2 PGRMC2 C1RL TPM1 CHN1 IDH2 PIM1 REV3L GPR17 KIF26B MFAP4 COL4A2 XBP1 GRIA1 SERPINH1 RUNX1T1 COL3A1 AARS1 CREB3L1 AJUBA COL4A1 SH3PXD2A RHOBTB1 COL16A1 PEAR1 PLD1 CYP1B1 GCNT1 LRIG3 ELN LBH TAGLN FBN2 IL16 ROBO1 DENND2B HSPG2 ARHGEF2 GRIA3 MXRA5 SLC1A5 JAG1 ATF4 NEK7 RHOBTB3 RNF150 CXCL6 SPOCK1 SEMA3C CD248 PYCR1 PLCB4 JDP2 ST6GALNAC5 CEBPD SELENOM GREM1 IL7R SLC43A2 SYTL2 PTGDS IRAG1 IGFBP4 SIPA1L2 MTHFD2 KCND3 KLF7 GPX8 ADAM12 LOXL2 CRISPLD2 AVIL THBS2 KLHDC3 STAC PODNL1 SLC7A5 EBF1 MKX CBS TNFRSF19 TNS3 COL5A2 C1R THBS1 VIT CTHRC1 NID1 OXTR ITGBL1 SLC3A2 GABARAPL1 DAAM1 CRIM1 CALCOCO1 PXDN SLC6A9 WNT2 LGMN ITGA11 ADAMTS7 PDGFRB ARRDC4 CCL2 THY1 FBLN2 NREP DAB1 PTGIS AHR ITIH5 PLXNC1 LIMS2 SDC2 VDR KDM5B GADD45B NUPR1 CCDC85A RNF144B MYO1B MASP1 LUM SLIT3 PEDS1-UBE2V1 RCN3 HERPUD1 MTCL1 PTK7 FADS3 SEMA3D GBP1 UGCG EFEMP1 GFRA1 SLC7A11 PPIC DAAM2 ID3 FGF7 CCNG2 NTN1 FLRT2 SFRP4 COL1A2 AOPEP IFRD1 P3H1 ANGPT1 AMOTL2 CCN4 PCK2 FBN1 F3 FAM20A LOX CACNA1C MFAP5 ATXN1 PIEZO2 TRIO PXK PLK2 UNC5B PDGFD GASK1B SHMT2 SWAP70 MAGED1 ADAMTS10 S1PR3 IRS2 FOXC1 DAB2 VGLL3 DHRS3 ENPP2 ITGB8 PMP22 FAP KDELR3 DSP PSAT1 POSTN ADGRD1 CNN2 ALDH1L2 CDH2 CCN5 BMP2K CFB APOL1 CALD1 VWCE DGKI DSE DAPK1 LOXL3 CERCAM THRB CPA4 PCOLCE SESN2 PRPS1 LURAP1L ADRA2A DDIT3 RUNX1 PSG5 ADAMTS5 HMCN1 FRMD6 PAPPA CARS1 MEDAG COL5A3 MAP3K8 GNA14 FNDC3B C1QTNF5 MARCKS RNF41 HSPB7 PODN GLS CFD OSR2 MN1 TRIB3 SLC39A8 ZNF469 BGN SLC1A4 CTSC PTX3 STC2 GALNT5 OLFM2 KCNK15 TSC22D2 P4HA1 GPR37 GABRE GDF6 MAP2 CPM MMP2 TSPAN18 C1orf115 PDE1C KRT7 LIMA1 C6orf132 BMP1 FAM110B HIF1A SFRP2 ANKRD33B
Column: mmc2.xlsx-DOWN-regulated_by_FGF2-Unnamed_1; mmc3.xlsx-Sheet1-Unnamed_1

Genes (27): ITGA11 SNAI1 ELN COL1A1 KRT10 CXCL1 COL5A2 SPARC CDKN1A HGF ACTA2 TGFB2 BMP2 S100A4 PLAU POSTN CXCL8 TWIST1 ZEB1 STC1 SFRP1 CCN2 VIM SNAI2 ETV1 CXCL5 MMP1
Column: mmc4.xlsx-Human_qPCR_Primers-Unnamed_0
Caption: Human qPCR Primers, see **Table S3**  Table S3. List of Primers, Related to STAR MethodsList of primers used for RT-qPCR and cloning

Genes (248): PCK2 EHD4 MYLK CBS CADM1 SERPINE1 CCN2 SCRG1 GOT1 PTK7 SGCG CEMIP2 MGP MTHFD2 SLC7A1 TCEA1 DDAH1 SERPINB7 MYL9 PDCL3 COL16A1 UCK2 FZD7 CARD9 ELN COL7A1 TSPAN2 RUNX1 TUBB6 RGS4 HACD1 C11orf96 SLC2A5 SEL1L3 SLC9A1 SYNM UCHL1 WFDC1 FSTL3 WDR1 ACTA2 CEBPG LONP1 VCAN ARF4 BCAT1 ACTG2 PLN IER3 SGCD ILK FERMT2 NIBAN1 KCNG1 ITSN1 FAM241A RFLNB TPI1 NRG1 GBP1 EGR2 MORF4L2 VASP AARD CALD1 P4HA1 CDK5RAP2 GADD45B FGF2 SLC3A2 CSRP2 RBBP8 POTEE TXNDC12 ITGA11 RBP1 COL8A2 AOPEP IL6 NGF PPP1R14A XPOT ACTC1 NEK7 ANXA2 TENM3 NUAK1 PRUNE2 ANOS1 SNX30 NOX4 CAP1 FLNB GRAMD2B ALDH1B1 PLS3 TUBA1A TRIB3 KCNMB1 PMEPA1 ALPK2 TYMP DSP ANKLE2 UPP1 ANKRD11 TRIB2 OXTR NEXN CNN1 CCDC80 PPP1R13L ITGA1 CRISPLD2 P4HA2 COL11A1 CFL1 KIF26B LIMS1 EPRS1 GCLM EZR TSC22D3 ULBP1 SLC7A5 CLIC4 MYADM CH25H CHAC1 ATP2A2 VLDLR LIMCH1 EIF5 SMYD3 PLEKHO1 BMP6 ECI1 C1orf122 IARS1 TNFAIP6 MEGF6 TP53I3 COL8A1 PSPH LRRC32 MFAP4 KRT7 BCAS4 BTF3L4 IGF1 PLOD2 KANK4 ACOT2 COMP VEGFA SLC6A9 TNFSF4 NT5DC2 HSD17B6 KCNH1 CSPG4 ABCC3 LDLR ASNS ZNF365 COPZ2 NUPR1 CDK7 PAWR PRAG1 SRF GLS MYOZ1 TAGLN SCHIP1 DNAJB9 SGPL1 TPR MICAL2 TNFRSF12A DUSP14 FBLN5 SIAH2 TNS1 FKBP11 PYCR1 CCN1 TGIF1 TUBB2A GLIPR1 ADAM19 ZSWIM4 ACTN1 RAP1GDS1 CTPS1 PLXDC2 PI16 CNN3 DUSP1 EVA1A TUBB3 PDLIM3 LTBP2 DDIT4 COL4A1 TPD52L1 EFHD1 FN1 DDIT3 GPT2 CILP SH3PXD2A EIF4EBP1 CNN2 KCTD15 GLIPR2 DPT AIMP2 NREP IL11 PSAT1 LARS1 XYLT1 PFKP CAV2 CDH2 SLC1A5 ACLY INHBE TPM1 SORBS1 MAMDC2 TGFBI AP4E1 GALNT16 PDLIM7 CRLF1 RCN3 WARS1 NPW SLC1A4 HSPA9 NNMT BHLHE40 DACT1 HES4 CSRP1 TNC
Column: mmc3.xlsx-Sheet1-Unnamed_3
Caption: reported TGF-β-induced and TGF-β-suppressed genes in skin fibroblasts (Bhattacharyya et al., 2016) (Figure S3C; **Table S2**)  Table S2. FGF2 and TGF-β1 Signatures for GSEA, Related to Figures 3B, S3C, and S3DFGF2 and TGFβ1 gene signatures used for GSEA

Genes (220): LAMB1 RNASET2 OSR2 GSTM1 EVA1B ERAP2 CAMK2N1 TLE1 RAC2 PRC1 RASSF2 RNASE4 TNFRSF19 NDRG3 F10 ANPEP CREB5 CCBE1 MAP3K5 C10orf105 PTGES OSR1 GASK1B TMEM158 PCOLCE2 IGFBP2 MAD2L1 MATN2 MN1 LTBP4 TAPBP NFIA SIPA1L2 NAV2 CCNG1 DACH1 PYCARD IGBP1 BMERB1 CLCC1 PDK4 SLC9A9 MBP CMBL CLDN11 CREBRF PLPP3 SOD2 RILPL2 C1QTNF1 ANKRD10 CTSB ADAMTS5 DPYD ZNF503 TENT5C MT1A HMGA1 ALDH1A3 ANTXR1 ZNF581 ANGPTL4 PRDM8 CD59 UBA7 TKT HEXB MYLIP PID1 ACKR3 FLRT3 KCNK2 SFRP2 EPB41L2 STC1 RGS2 SLC1A3 NR1H3 WLS ARMCX1 SEMA5A PHLDA1 AKR1C3 HSD17B2 PABPC1 PERP NLGN4X KITLG ADH1A C1GALT1C1 CEMIP EML1 ABRACL TGFBR3 PLAT OAF GRP PTGS1 PDGFD ADD3 OLFML2A SOD3 TSHZ2 AMOT PEBP1 TOP2A MBNL3 CCDC74B AKR1C4 ENPP2 APCDD1 CTXN1 HLA-E RBBP4 MMP1 BIRC5 IGFBP4 NNT SPRY1 NYNRIN FYCO1 LRRN4CL INHBB GLB1 LRPAP1 CFH CLEC3B ADAMTS8 COLEC12 RCAN2 IQCK GINM1 PCYOX1 CHP1 JAM3 ACKR4 PTGIS PCLAF NUSAP1 NTN4 TMEM51 ZNF423 RSPO3 RPL34 EYA1 ECM1 APOD CTSF PLAAT4 MME S1PR3 SLC7A14 CNKSR3 TCEA3 RPUSD4 KLF4 EGFL6 ABCA1 ITM2B CPXM2 SMARCC2 EPHB6 AOX1 ZNF277 SFRP1 GPSM2 SELENBP1 SH3D19 OLFML1 GAS1 PPL RAB38 LY6E CD68 GSTM2 TYMS DUSP19 BORCS7 GPNMB PTGFR MRGPRF NPTX1 PTGS2 GRK5 NOA1 CYBRD1 CLEC11A RNF144A NBL1 PDE5A PLCD3 VSIR INTS8 DENND2A FMOD PLCB1 CASP1 CTSC SMPDL3A NFIB TFPI ADGRL2 SVIL TM4SF1 LDB2 CDH13 GPM6B IGFBP6 PPARG IFITM1 CD44 H2BC5 AKR1C2 ADAM15 ABI3BP C17orf58 CD302 LUM PDGFRL DPP4
Column: mmc3.xlsx-Sheet1-Unnamed_4

Paper: PMC6718812
